Paper: PMC7025138 (part 10 of 13)
Gene lists read by software from the paper's tables and supplementary files (Rummagene). Names were converted to human gene symbols, whatever the organism studied; row order is not kept.

Column: mmc2.xlsx-Table_S6-Unnamed_588
Genes (20): ALG14, CARS2, CSMD2, CYP26B1, DLEC1, EGFLAM, GNPDA2, HTR1F, IKBKG, MARVELD3, MCM8, NAF1, NDUFS4, PKMYT1, SMAD4, SYDE1, THEM4, TMLHE, TNRC6C, TPM2

Column: mmc2.xlsx-Table_S6-Unnamed_589
Genes (20): ARHGEF5, ATP10D, CD300C, CFAP46, CHCHD10, DECR1, GPRIN2, HMGCLL1, ITGA11, KRT6B, LCE2C, MAN1C1, PNRC1, PRRG4, PTGES, RAI2, SAR1B, SLC16A1, TBC1D10B, YJEFN3

Column: mmc2.xlsx-Table_S6-Unnamed_590
Genes (20): ADCY6, ALKBH6, ARHGEF11, GLRA2, HEATR5B, KRT2, LHX1, LONRF1, PLS3, RNF135, RPGRIP1L, SHOX2, SPCS3, TCF3, TPPP3, TTC12, TUBGCP3, ZAN, ZNF169, ZNF503

Column: mmc2.xlsx-Table_S6-Unnamed_591
Genes (17): B3GNT9, CCNO, CLN5, EHHADH, GUF1, NANOGP8, OR2J2, OVOL2, POU6F1, PRKG1, SDHAF3, SLC51A, SUN1, TAPBPL, USP40, VTI1A, ZKSCAN1

Column: mmc2.xlsx-Table_S6-Unnamed_592
Genes (19): ASTE1, CHST10, CWF19L1, ENTPD2, IQCF5, MAP2K5, MCM8, MPEG1, NDUFB5, OSBPL6, PSMA8, SOX2, STC2, SUMO1, TCOF1, USF2, VIPAS39, WFDC2, ZNF573

Column: mmc2.xlsx-Table_S6-Unnamed_593
Genes (18): AMOT, APOLD1, BCL2A1, BCL2L11, CORO1C, DRGX, FOXM1, GPRIN2, GSR, KCNMB2, MAPK1IP1L, PHF10, PLSCR2, SFRP4, SLC2A8, TICRR, USP22, VSIG1

Column: mmc2.xlsx-Table_S6-Unnamed_594
Genes (18): ADGRF4, ARL13B, CACYBP, COG2, DELE1, FOXP4, FPGT, HLA-DQB1, PPFIA2, PPP1R1A, RHBDD1, RPGRIP1L, RPLP1, SLC25A1, SOX10, TRPM2, ZNF146, ZNF316

Column: mmc2.xlsx-Table_S6-Unnamed_595
Genes (19): AKIRIN2, CA10, CAPRIN2, CCNO, CNN2, EIF1AD, LY6H, MAP3K1, OTUD7B, RAB30, RBM12B, RPS4Y2, SCAF8, SFTPC, SLC25A41, SNRPC, STOML3, TMEM123, UFD1

Column: mmc2.xlsx-Table_S6-Unnamed_596
Genes (19): A1BG, ATP6V1G2, ELL3, ENTPD2, KCNAB3, KCNK6, MID1, NIP7, REEP1, SDAD1, SEC23A, SLC13A2, SLC30A3, SRSF8, TTR, UTY, WFDC3, ZFYVE27, ZSCAN16

Column: mmc2.xlsx-Table_S6-Unnamed_597
Genes (18): ABCD2, ADGRG6, BRMS1L, DDX20, FOXS1, FTO, GLB1L3, HSD11B1L, LRRIQ1, MSMO1, MXD3, PFDN2, PHF10, PKNOX2, SLC22A10, SLC25A23, TMED10, TMPRSS2

Column: mmc2.xlsx-Table_S6-Unnamed_598
Genes (19): AAGAB, CRYZ, DNASE1L2, GPR161, HYLS1, INSL5, KRT77, LUC7L, LYVE1, MED4, POLR3B, PPP1R1A, PRSS41, SCD, TARS3, TMEM202, TRIM67, ZCCHC4, ZNF185

Column: mmc2.xlsx-Table_S6-Unnamed_599
Genes (17): COXFA4L2, DARS2, DUSP11, IQCN, LY6H, LYG1, MIA2, MSS51, ODAM, PRKAG3, SASS6, SH2D5, SIGLEC15, SLN, TMEM204, TMEM65, WIZ

Column: mmc2.xlsx-Table_S6-Unnamed_600
Genes (18): BCAP29, CARD14, CELSR3, FAM47A, FOXI3, LEP, LRRC59, LRRC61, LY6D, MRPL36, PABPC4, POFUT2, RUFY4, SGCA, SLC13A2, SLC4A10, UXS1, WRNIP1

Column: mmc2.xlsx-Table_S6-Unnamed_601
Genes (19): ALKBH4, CAMTA1, CCDC17, COPS2, DNAJB5, FRMD6, GANC, GLB1L3, GTSF1, KRTAP27-1, M6PR, NPR2, PDLIM4, SLC2A4RG, TLE2, ZCCHC3, ZMPSTE24, ZNF746, ZSCAN29

Column: mmc2.xlsx-Table_S6-Unnamed_602
Genes (19): BANF2, FCGBP, FOXJ1, IQCJ, KATNIP, KCNA6, MLIP, MYO1A, NDUFA6, NUDT12, PINX1, PLB1, POLR3B, RSPH14, SLC66A1, SRSF1, TBC1D16, TOX, ZNF540

Column: mmc2.xlsx-Table_S6-Unnamed_603
Genes (19): ARSK, CCDC40, CLDN15, CREG2, FZD5, IQCC, PDIA3, PFDN4, PSMB7, PSORS1C1, PWP2, S100A5, SLC22A11, SLC9A1, SLN, SRFBP1, TBCA, TRPC7, TTLL4

Column: mmc2.xlsx-Table_S6-Unnamed_604
Genes (19): ATG4C, CABLES2, CARD14, CCDC71L, COG7, COQ4, ENPP4, ERC2, GRM7, ITPRIPL2, LHX4, MCC, SERPIND1, TRPV6, UBE2K, VAX2, WDR6, ZFAT, ZNF662

Column: mmc2.xlsx-Table_S6-Unnamed_605
Genes (19): ABHD1, ACKR3, ALKBH4, ASB2, COG5, DIPK1A, DRD4, FSTL3, LRRC56, MEIS2, NIPSNAP3A, OR4C13, RSL1D1, SCCPDH, SIN3B, SSX7, TMEM132A, TUT4, WDR31

Column: mmc2.xlsx-Table_S6-Unnamed_606
Genes (19): AVEN, CAPNS2, EIF4E3, ERICH1, KDM5D, LIPM, MAGEC3, MTHFD2, MYO1A, NRN1L, OR10G7, SLC25A15, SNX9, SYCE2, TCEAL7, TEKT4, TNC, ZNF480, ZNF585A

Column: mmc2.xlsx-Table_S6-Unnamed_607
Genes (19): BPIFA2, BPIFB4, DDB1, GPR52, GPRIN1, LILRA6, LYPD2, MEGF6, MORN3, PGM5, PSORS1C1, RREB1, SENP1, SLC22A9, TAF6, TCFL5, TMEM54, UTP3, ZNF157

Column: mmc2.xlsx-Table_S6-Unnamed_608
Genes (19): CDAN1, CHST14, EVC, GPR55, ICAM3, MCC, NOL10, OGDHL, OR8B12, RNF40, SECISBP2L, SH2D6, SLC22A17, SLC38A4, SNW1, SPINT2, UPP1, YES1, ZNF32

Column: mmc2.xlsx-Table_S6-Unnamed_609
Genes (19): ADCY8, CD274, DRD4, HIVEP3, MAGEA1, MAPK15, MIA3, MRAP, MYRIP, PFN1, PGAP2, PNCK, PTGR2, RPS6KA5, TCEAL8, TENT5D, TTC23L, ZNF318, ZNF587

Column: mmc2.xlsx-Table_S6-Unnamed_610
Genes (19): ADARB1, CCND3, CENPQ, DBN1, DEFA6, EIF4A3, GAN, IGSF9, LRRC30, MRI1, MUC20, NAPG, NRN1L, RUNX1T1, UBIAD1, VWA7, ZDHHC11, ZNF100, ZXDC

Column: mmc2.xlsx-Table_S6-Unnamed_611
Genes (19): ADCK2, GPRIN1, KCNV2, MS4A7, NRTN, PEX12, PLK3, PNMA3, PSG6, SERPINA3, SH2B2, SLC35F4, SNTB1, SUMO2, TMEM176A, TNFSF8, TRIM32, XKR6, ZNF121

Column: mmc2.xlsx-Table_S6-Unnamed_612
Genes (19): C1QTNF3, CELA2B, DACH2, DEFB131A, GNG8, MOSPD1, MPLKIP, PDE6A, RABIF, RNF40, SLC6A19, SPTBN2, TLL2, TLX1, TRMT44, TSPAN18, ZNF107, ZNF629, ZNF768

Column: mmc2.xlsx-Table_S6-Unnamed_613
Genes (18): ADCY8, ARL17B, BRSK1, CEP290, CHRNB1, COLEC12, CRYBB3, CXCL13, LAPTM5, LYSMD2, MED29, NF1, RORC, RTN4RL1, RTP1, TNFAIP1, TRIM29, ZNF79

Column: mmc2.xlsx-Table_S6-Unnamed_614
Genes (19): ADGRD1, DLGAP3, DRD2, GLI1, IDE, IL16, KPRP, LCE1A, LILRB4, LRRC30, MYO19, NQO2, PLAA, POU3F4, RBBP5, SLC24A1, SLC25A16, TBX2, ZBTB47

Column: mmc2.xlsx-Table_S6-Unnamed_615
Genes (18): ABLIM2, BRDT, CHCHD1, CTSS, ICAM1, KRT81, LCE3D, LHX9, LIN7B, LRRC10, MYL1, PHOX2B, PSG6, SLC16A8, SLC6A12, TTC3, TTC39C, ZNF319

Column: mmc2.xlsx-Table_S6-Unnamed_616
Genes (19): CELA2B, DLL3, EDF1, F2, FBXL17, FIGN, GPN1, H4C5, ITGA3, NFATC4, PHF11, PRKCB, PROC, RALBP1, TIAM1, UBE2E3, VPS26B, WNT2B, ZNF234

Column: mmc2.xlsx-Table_S6-Unnamed_617
Genes (17): AGA, FHL3, HAUS8, LTB, MST1R, MTERF4, MYL6, OR51S1, POMT1, PSMD11, RTN4RL1, SANBR, SCN11A, SHBG, TENM1, YWHAZ, ZG16

Column: mmc2.xlsx-Table_S6-Unnamed_618
Genes (17): CACNG8, CCNYL1, CYB5D1, FAM50B, FBXO5, H2AC6, KPRP, LANCL3, MGAT1, NFKBIE, PROM2, RNF121, SCT, SLC2A10, TRPS1, VSIG8, ZC3H12B

Column: mmc2.xlsx-Table_S6-Unnamed_619
Genes (18): ALKBH1, B4GALT6, CCT5, CRYBG1, FN3KRP, FOCAD, GPR61, KRTAP19-4, NR2E3, NT5C3A, OXNAD1, PDPN, PKD2, PRSS8, SLC16A8, SNAPC3, VCAN, ZKSCAN4

Column: mmc2.xlsx-Table_S6-Unnamed_620
Genes (18): CRIP2, CYP3A4, FRS2, GPR84, LRTM2, MAPK8IP1, MGST2, NFATC4, NOXRED1, PADI1, PLA2G12B, PPP1R3E, RNASE7, RPL38, RPS7, SETD7, TM4SF18, ZDHHC19

Column: mmc2.xlsx-Table_S6-Unnamed_621
Genes (18): AKAP8, BLVRA, CEP63, CSDE1, FOXQ1, GDPD4, KCNU1, KRTAP9-3, MED8, MST1R, MTERF1, PITX1, POLN, RPS18, SBNO1, TACC2, TXK, UGT2B7

Column: mmc2.xlsx-Table_S6-Unnamed_622
Genes (18): ATRIP, CCKBR, ENY2, FAM50B, HLCS, HNRNPLL, HSPH1, KIF3C, KLHL32, MTSS1, PLA2G15, RIMBP2, SLC25A27, SPATA33, STK17A, TMEM225, TRH, ZBTB7B

Column: mmc2.xlsx-Table_S6-Unnamed_623
Genes (18): ALKBH1, B3GALT2, CCDC154, CDHR2, DHX29, DIO3, EPS8L2, G6PC1, HSD17B7, KLHL25, LDHAL6B, OPN5, PJA1, RBAK, SLC35F6, TMEM108, TRAPPC2, ZNF675

Column: mmc2.xlsx-Table_S6-Unnamed_624
Genes (18): ADRA1A, CLK2, EFCAB12, EGR2, FST, MYH7, NELL1, NKAIN2, OR5J2, PLA2G12B, POLR1A, PWP1, RPRD1A, SCML4, SIMC1, STAT2, TMEM260, WDR76

Column: mmc2.xlsx-Table_S6-Unnamed_625
Genes (18): AMOTL2, C1GALT1C1, CRACDL, CRTC1, ERCC8, FXN, GUCA1C, HABP4, IGSF22, KRTAP9-3, NRIP3, PCDH10, PCDHA4, PPL, PPM1M, RTCA, SCRN1, SPATC1L

Column: mmc2.xlsx-Table_S6-Unnamed_626
Genes (18): AK3, CASQ1, FAM168B, ICAM5, IL3, NEXN, OXTR, PLAC8L1, POLA1, RDH10, RNF186, SPATA33, SRF, SST, STH, STK40, TMA16, ZNF792

Column: mmc2.xlsx-Table_S6-Unnamed_627
Genes (18): CDHR2, ELOVL3, EPHB6, FCGRT, FREM1, GATD3, HTR1A, IL7, ITGB1BP1, KLK8, NEUROD6, NHLH1, POMT2, SDHAF1, SORCS3, SSBP2, TRIML2, TRPC1

Column: mmc2.xlsx-Table_S6-Unnamed_628
Genes (17): ADRA1A, B3GNT5, CACNA1H, DISP1, EDC3, FLOT2, FN3K, GAS1, NAT14, NHERF4, NMNAT1, PGBD2, PSMD5, RAB40A, SLITRK2, SNCB, UNG

Column: mmc2.xlsx-Table_S6-Unnamed_629
Genes (18): ADH1B, AMOTL2, ANGPTL6, C1D, FOXE3, HOXD13, KIF3A, MB21D2, MPZ, SEMA6C, SLC35D1, SPTBN5, TAF1L, TBL1Y, TDP1, TMC3, TRPV4, ZFP36L1

Column: mmc2.xlsx-Table_S6-Unnamed_630
Genes (18): APIP, APRT, ARSB, CHSY3, CRP, DKKL1, EMB, HAUS2, INSR, LCNL1, MRM1, NUDT7, PRSS54, RNF186, SEMA5B, TRIM69, VIPR1, ZFP64

Column: mmc2.xlsx-Table_S6-Unnamed_631
Genes (18): ALDH4A1, ALPP, CARD16, CTU2, ELOVL3, FMR1NB, NDUFA1, OR5AP2, OR6C75, PALS1, PAQR7, PASK, RXFP3, SCNN1G, TBX1, TRIM66, UPB1, ZNF594

Column: mmc2.xlsx-Table_S6-Unnamed_632
Genes (17): ANKRD18A, CACNA1H, CD58, CDKN2A, CXCL14, GALM, MRPL2, MYO10, NAT16, PGM3, PSMD14, RGR, SDK2, SUGCT, TEX38, TNFRSF14, USP29

Column: mmc2.xlsx-Table_S6-Unnamed_633
Genes (16): ATAT1, CC2D1A, EXOSC8, FASTKD3, FBXO27, FOXE3, HDGFL1, KIAA1755, MOG, NEIL1, OSBPL2, SPMAP2, SUGT1, WNT5B, ZNF432, ZNF445

Column: mmc2.xlsx-Table_S6-Unnamed_634
Genes (17): ASCL1, BPIFB2, CLIP3, DKKL1, EVI5L, FSCN2, KDSR, MRPS30, NPLOC4, PGBD4, RBM43, SEZ6L2, SLC30A2, TEX13A, TRAF5, VPS50, ZFHX3

Column: mmc2.xlsx-Table_S6-Unnamed_635
Genes (16): DNAJA1, FMR1NB, GAS7, OR10T2, PCOLCE2, PIGG, PRSS37, SELENON, SLC16A6, SLC20A2, STRN, SYCE1, TMEM143, TMPRSS5, ZFP3, ZNF43

Column: mmc2.xlsx-Table_S6-Unnamed_636
Genes (17): ACTR3B, CASP3, CATSPER2, CNNM2, CXCL14, FUT6, GASK1A, PDCL3, PIEZO1, PLA2G10, PLCB1, RAB7B, SCRT2, SLC11A1, SLC16A7, URAD, ZNF287

Column: mmc2.xlsx-Table_S6-Unnamed_637
Genes (17): ARHGEF19, CASP10, CFAP70, GPR3, GSG1, HPS3, IZUMO4, KLHL1, PPP1CB, PRMT5, SLC22A23, SPMAP2, TNFAIP2, TRIL, USH1C, XRCC3, ZNF398

Column: mmc2.xlsx-Table_S6-Unnamed_638
Genes (17): AHCYL2, AKR1B10, ARID3C, CASTOR1, ERRFI1, INSL3, KLK14, KRTAP4-5, NT5DC2, PHACTR1, PURA, RBM4, SMIM12, SPRN, TBATA, TLR3, ZNF75A

Column: mmc2.xlsx-Table_S6-Unnamed_639
Genes (17): ABO, ASCL1, CCDC160, DPAGT1, GOLGA8J, HDAC11, KIAA1191, KRTAP21-2, KRTAP26-1, MRPL47, NHSL3, PER3, PHF7, RBMX, RGMB, SYT4, TP53RK

Column: mmc2.xlsx-Table_S6-Unnamed_640
Genes (17): ANKRD34A, CACNA1G, CFAP45, CIMAP1C, DNASE1L1, HILPDA, LTK, NAA30, OR13H1, POSTN, PRSS37, REG1B, SCAMP1, TM9SF4, TMOD3, TMPRSS6, ZBTB5

Column: mmc2.xlsx-Table_S6-Unnamed_641
Genes (16): ADAM12, CNN1, CPM, DUSP12, FAM227A, KRTAP10-3, LY96, MYT1, PDGFRL, PREB, RUNDC3B, SCRT2, SLC17A7, SRP68, STMN1, ZNF257

Column: mmc2.xlsx-Table_S6-Unnamed_642
Genes (17): ASPDH, BAIAP3, CCDC61, ERLIN1, GNPDA2, GPR3, HNF1B, KMT5A, MAP7D3, PDSS2, SLAMF9, SLC30A6, SLC38A3, SLC9A6, TNFRSF10D, TRMT10C, ZNF835

Column: mmc2.xlsx-Table_S6-Unnamed_643
Genes (17): ANO8, ATP10D, ECT2L, FCER1G, HHAT, NANOS3, NCMAP, NFYB, PELO, SETDB1, SLC25A42, SPINK1, SPRN, TSR1, TTC36, XKR7, ZFP2

Column: mmc2.xlsx-Table_S6-Unnamed_644
Genes (17): ANAPC13, ARHGAP27, GDAP1L1, HSPB3, HTR3C, LRRC49, MED14, NCR2, OBI1, PRB3, RGMB, SPCS3, SPNS2, ST14, TMEM72, ZFAND6, ZFYVE9

Column: mmc2.xlsx-Table_S6-Unnamed_645
Genes (14): ABCG8, CIMAP1C, CLIP2, CLN5, HNMT, INMT, KCNIP3, PHLDB3, RXRB, SREBF2, TMEM150B, XPNPEP3, ZNF579, ZNF766

Column: mmc2.xlsx-Table_S6-Unnamed_646
Genes (17): ANKRD23, ASGR2, ASIC2, CFAP92, CNN1, EIF4G2, GRM1, NAAA, PLD1, PLD6, S100A7, SLC12A4, SLC13A5, SLCO2A1, SUMO1, TRO, VMAC

Column: mmc2.xlsx-Table_S6-Unnamed_647
Genes (15): BIN3, CYTH3, DCTD, EED, GULP1, HOXC13, METTL3, MNMIP1, PDZD8, PTCHD1, SAYSD1, SLC9A6, TEX264, TONSL, WFDC11

Column: mmc2.xlsx-Table_S6-Unnamed_648
Genes (16): AKR1C4, APOOL, ARL13B, ARMC6, CCDC74A, ING3, LCN12, LRFN2, MPDU1, PBX3, RASL10B, REEP2, SCARB1, SYN3, TOMM70, XKR7

Column: mmc2.xlsx-Table_S6-Unnamed_649
Genes (17): ACOT9, ARHGEF15, BBS9, CTIF, HOXA1, HTR3C, KCND1, LMAN2L, MAP3K1, MEP1B, MS4A10, MYMK, PCBP3, PSPC1, SCNN1A, THAP2, TMPO

Column: mmc2.xlsx-Table_S6-Unnamed_650
Genes (17): CACNA1A, CPNE2, EMC4, ESRP1, FAM163A, FLNC, IGSF9B, JAG1, MED27, NIP7, OR13C5, RIDA, SLC52A3, SNRNP27, SREBF2, TPPP2, ZNF358

Column: mmc2.xlsx-Table_S6-Unnamed_651
Genes (17): ABCD2, ANGEL2, ARL14EP, CAPN6, DHX57, DYNLL1, EFNA3, GPR17, MRPS5, NEK6, PHOSPHO2, PPFIA4, S100A7, SIGLEC5, SP6, SPIDR, TTC9

Column: mmc2.xlsx-Table_S6-Unnamed_652
Genes (17): ARHGAP32, CNNM4, CYTH3, DTX3, MALL, MCEE, MED4, MRPL19, OPLAH, PAK5, SH3GL2, SUSD4, TMC6, TNFRSF21, UAP1, ZFPM1, ZNF550

Column: mmc2.xlsx-Table_S6-Unnamed_653
Genes (16): ATP8B3, CLEC2D, CRYGB, DDX31, HOXB9, IPO13, LRFN2, MAP1LC3C, NMNAT2, NXPE3, PIGH, PRDM11, SLC5A5, TMEM65, ZBTB35, ZSCAN2

Column: mmc2.xlsx-Table_S6-Unnamed_654
Genes (17): ABCB5, ARHGEF15, BCAP29, C3, CD300A, FGFR1, IGFALS, OR5M8, PXDNL, REG4, RPH3A, SFXN4, SLC19A3, SLC35A5, SLC4A8, SNRPD1, TLL1

Column: mmc2.xlsx-Table_S6-Unnamed_655
Genes (17): ANKRD34B, BTBD19, C1GALT1, CALHM3, CTSK, EFEMP2, FLNC, IQCB1, ISY1, KLHL30, LRRC14B, MCMDC2, PTPN5, SLC29A2, TMEM117, ZCCHC3, ZNF789

Column: mmc2.xlsx-Table_S6-Unnamed_656
Genes (17): ADGRE2, EIF5B, ENOX1, GARIN5B, IVL, LONP2, LRRC4B, PAGE1, PHOSPHO2, PSEN2, RFC1, SESTD1, SH3BP4, SRSF1, TATDN1, TNFRSF4, TUBB8

Column: mmc2.xlsx-Table_S6-Unnamed_657
Genes (17): CACFD1, CD109, COL5A3, CUL1, DPF1, GATD1, LCP2, MRPL19, NKAIN3, NOP58, PDIA3, SGIP1, SLC35F1, TRIM39, TRIM46, TTN, VIRMA

Column: mmc2.xlsx-Table_S6-Unnamed_658
Genes (16): BATF3, BBS1, C1QL3, ENPP4, FHIP2B, GLCE, GPD1, OR2F1, PCDHGA3, PDK1, PRDM11, PROK2, PTGER3, TMEM177, UTP14C, ZNF571

Column: mmc2.xlsx-Table_S6-Unnamed_659
Genes (17): EXOSC3, FAHD2B, FAM177A1, GJD3, GTF2IRD1, IGFALS, KCNH4, MAPKAP1, NUP42, OR5H1, PLXNA2, SHISA3, TAPT1, TMEM37, TMEM79, TXNDC17, ZP1

Column: mmc2.xlsx-Table_S6-Unnamed_660
Genes (16): CALHM3, CCDC88A, DIPK1A, GSTM3, KCNS1, KRTAP12-2, NELFCD, PARVB, PHC1, PLXNA1, QTMAN, RGS4, RRP12, SCRN3, SPANXN1, STK32A

Column: mmc2.xlsx-Table_S6-Unnamed_661
Genes (15): AP2A2, ATP8B1, CALCOCO2, EIF4E3, FANK1, GP2, H2BC1, HID1, PAGE1, RAPSN, SLC9A9, SUCO, TMC7, TMEM119, ZNF134

Column: mmc2.xlsx-Table_S6-Unnamed_662
Genes (16): CACFD1, ECEL1, HNRNPL, IFI30, ITIH3, LYPD3, OR4D10, PDE1C, RAPGEFL1, RPL37, SLC37A4, TAF6L, TCFL5, TMSB4X, YAE1, ZFHX2

Column: mmc2.xlsx-Table_S6-Unnamed_663
Genes (17): AFAP1L1, EPG5, ERP27, FBP2, GRIN2B, GRWD1, HRH4, LRRC24, PCDHGA3, POFUT1, RBM48, RRAGB, SLIT1, ST3GAL2, STARD7, TBC1D28, YES1

Column: mmc2.xlsx-Table_S6-Unnamed_664
Genes (15): CHRM4, CYS1, ELP6, EMILIN2, GTF2IRD1, MAP7D2, MRPS21, NLRP2, PNPLA8, PTP4A3, RAB23, RHBDL3, SH3D19, SULT6B1, WIPI1

Column: mmc2.xlsx-Table_S6-Unnamed_665
Genes (15): AIFM2, CYB561D1, CYFIP1, EXD3, FZD2, GDF3, GJA1, HCFC2, IFNB1, KRTAP13-4, LIN54, RPS6KA5, SPINK7, SYP, TMEM184C

Column: mmc2.xlsx-Table_S6-Unnamed_666
Genes (16): ADGRV1, CBLN1, CENPQ, CNOT6, CSF2, CYTH4, FBXO4, FLT4, FXYD4, GNRHR, KRTAP1-1, PEX5, RAB15, RAB40C, S100A13, TADA3

Column: mmc2.xlsx-Table_S6-Unnamed_667
Genes (17): ACVRL1, AGBL1, ALPK1, CCBE1, CEACAM18, LATS2, MKS1, OR4D10, PAPSS1, PEX12, PGM2L1, RAD21L1, SUMO3, URB1, XCR1, ZNF419, ZNF541

Column: mmc2.xlsx-Table_S6-Unnamed_668
Genes (16): ADGRF1, CABP1, CAPN8, CFAP251, CXXC4, GPR35, LRRC24, MMP20, MPLKIP, OPCML, PPFIBP1, SENP6, SGCZ, TMEM121, TP53I3, TUB

Column: mmc2.xlsx-Table_S6-Unnamed_669
Genes (16): CCDC7, CD6, CFHR5, CHRM4, ECH1, ESYT3, FANCI, FCGR3A, IFT57, KIAA0753, LGI1, LYSMD2, PACSIN3, RBFOX1, SLC9A2, TRIM34

Column: mmc2.xlsx-Table_S6-Unnamed_670
Genes (16): ACTL7B, ADGRD2, AMZ1, CNOT9, COL11A1, EIF5A2, GINM1, GJA1, IDE, KLKB1, PPP1R12C, RIPK4, SACK1H, SCIN, STMN4, ZDHHC20

Column: mmc2.xlsx-Table_S6-Unnamed_671
Genes (14): ANKRD34C, CHST8, CLEC4D, CSTF1, H3C4, LDAF1, MIF4GD, NR1I2, RAB40C, SAMD12, SLFN12L, SPSB1, TICAM1, TMPRSS11B

Column: mmc2.xlsx-Table_S6-Unnamed_672
Genes (17): ABHD15, AGBL1, AHRR, ATP2A1, CHFR, CNTN4, CTSS, DEFB116, GLP1R, HKDC1, MAEL, MTMR1, OR5L2, PNPLA7, SC5D, SKIDA1, TSSK6

Column: mmc2.xlsx-Table_S6-Unnamed_673
Genes (17): ATXN7L1, CXXC4, FBXL17, FBXO40, GJB4, GNA15, HES3, KCNK15, MAPT, PLEKHH1, PROP1, ROBO4, RPP30, SLC36A4, STX18, TP63, UFSP2

Column: mmc2.xlsx-Table_S6-Unnamed_674
Genes (16): AADACL3, ASB11, CCDC169, DUSP5, FAM53A, H2BC12, HES2, KANSL1, OR4K17, RBFOX1, SALL2, SERGEF, ST8SIA2, SULT1C3, UTP14A, ZBTB10

Column: mmc2.xlsx-Table_S6-Unnamed_675
Genes (16): ACTL7B, CCNYL1, CDK5RAP3, CSHL1, ELOC, GRIK1, LETM1, MTBP, NR1H3, OR10G4, OTOP1, SCN2A, SLC5A8, TGFB3, TNP2, WWTR1

Column: mmc2.xlsx-Table_S6-Unnamed_676
Genes (17): CCN4, CRPPA, CSTF1, DMAC2, GADD45GIP1, GPC1, GSTM2, GTF2I, H6PD, IQCF2, KLHL5, MYRFL, NR2F1, NR4A1, RPL28, UGT3A1, XKRX

Column: mmc2.xlsx-Table_S6-Unnamed_677
Genes (14): ADM2, DDX55, DPY30, FKBP3, FOXI1, FOXRED2, GLP1R, KLHL13, MANSC4, PMP22, R3HCC1L, SLC26A5, VPS45, XKR9

Column: mmc2.xlsx-Table_S6-Unnamed_678
Genes (17): B4GALT6, CEMP1, COQ3, DHRS12, GCK, GLYAT, KCNK15, KIF7, MTERF3, OXCT2, POU5F1, PRSS1, SH3PXD2A, SPRR2G, TKTL1, ZNF182, ZNF670

Column: mmc2.xlsx-Table_S6-Unnamed_679
Genes (16): ARHGEF16, CAPN13, CCDC43, CFLAR, DTNBP1, EEF2K, FRS2, GIMAP8, JRK, LIPG, LOXL4, NEUROD4, NWD1, PAPPA, SULT1C3, TXLNG

Column: mmc2.xlsx-Table_S6-Unnamed_680
Genes (16): COLEC11, CYP27A1, GABRR2, ITGB1BP2, KRABD3, LPO, MTERF1, MYOZ2, NPHS2, OR10G3, OTOP1, PPP3CB, SHD, TRIM3, ZNF280B, ZNF852

Column: mmc2.xlsx-Table_S6-Unnamed_681
Genes (17): ALOX12B, CAVIN1, GPC1, GPR143, MANBAL, MCM2, MEGF11, MTSS1, OR8I2, PHEX, SLC22A25, SRPX, TGM5, TP53, TRMT9B, VPS33A, XPR1

Column: mmc2.xlsx-Table_S6-Unnamed_682
Genes (15): ANGPTL5, FAM131C, HACD1, HSPA14, MARCKSL1, MED12L, MRPL16, OR4F6, PSMC3IP, RNF180, RNF207, SLA2, TSPAN15, ZNF675, ZSCAN31

Column: mmc2.xlsx-Table_S6-Unnamed_683
Genes (17): APMAP, BIK, DNTTIP2, EPHA6, GCK, HEPACAM, HSPA4, IP6K2, LRRC19, MYO3B, PLEKHG2, RCC1L, RPRD1A, RPS20, SEC22A, SLC39A12, SORD

Column: mmc2.xlsx-Table_S6-Unnamed_684
Genes (15): CSPG5, GPR101, KRT78, KYAT3, LATS1, LSM4, NCKAP1L, ODF2, OR51E1, PRR3, SLC45A1, SLC5A2, TRIP6, ZNF233, ZNF93

Column: mmc2.xlsx-Table_S6-Unnamed_685
Genes (15): CHMP4C, CIAO1, DEFB119, ESRRG, GPR180, KLHL27, KRT10, L2HGDH, MGP, OR10G2, PHKG1, POPDC1, RMDN3, SLC6A7, WNT7B

Column: mmc2.xlsx-Table_S6-Unnamed_686
Genes (14): CAVIN1, DCAF4L2, MRPL58, NLRP13, NTN5, NTRK1, PDLIM5, POLR3GL, POU3F2, PTPN18, SP7, SUPT3H, TEX30, TIMD4

Column: mmc2.xlsx-Table_S6-Unnamed_687
Genes (16): ADGRF5, BCR, BICDL2, C1GALT1C1, FAM47C, FMO2, GRIPAP1, KDM4B, MAML2, MCHR2, NOVA1, PDE4A, SNX32, TGM4, TIMP3, ZSCAN31

Column: mmc2.xlsx-Table_S6-Unnamed_688
Genes (16): AK3, APTX, FOXG1, KRTAP5-4, LAD1, LTO1, MOGAT1, MYO3B, NOL9, PRDM6, PRSS2, TIPRL, TRAPPC3, TUBGCP4, VSTM1, ZNF821

Column: mmc2.xlsx-Table_S6-Unnamed_689
Genes (16): ANAPC16, CDC42EP4, DEFB112, EGR3, EPB41L1, EPHA3, GGPS1, IQSEC2, KRT78, NEO1, RUVBL2, TBX3, TDRKH, TRPC1, WIF1, ZYG11A

Column: mmc2.xlsx-Table_S6-Unnamed_690
Genes (16): ATXN7L2, B3GNT5, CCDC33, CDC20B, CHMP4C, COMMD2, DYNC2H1, GPR87, KIAA0930, LGI4, PPCDC, SPATA32, STK35, SYT9, TYW2, ZNF444

Column: mmc2.xlsx-Table_S6-Unnamed_691
Genes (13): C1D, CD40LG, EBF2, LRRN4CL, MALRD1, MAPKAPK3, PHLDA3, PUS10, RTL8B, S100A2, TECR, TNNT3, ZNF337

Column: mmc2.xlsx-Table_S6-Unnamed_692
Genes (16): DPYS, ERC1, GAB4, MRPS15, MXRA8, NAT2, NDST2, OSBP, PANK4, PCDHAC2, PSMC4, SLC35G1, SNX32, STX10, TMEM128, TMEM218

Column: mmc2.xlsx-Table_S6-Unnamed_693
Genes (15): APTX, ARMC7, C8G, EMB, JAK2, LGMN, LRRC20, LRRTM4, MRGPRX3, NAA11, PLD2, RHOJ, SORCS1, TBCD, TTC17

Column: mmc2.xlsx-Table_S6-Unnamed_694
Genes (14): ARSG, CEBPG, DNAAF1, DNAH14, EFNB2, KISS1, NIPAL3, PALS1, PLCZ1, PLIN1, SCGB3A1, STXBP4, SUSD2, TBX3

Column: mmc2.xlsx-Table_S6-Unnamed_695
Genes (16): ARPC3, BMP1, BNIP3, DACH1, DOCK6, DYNC2H1, F10, GSTO2, HFM1, MIER2, OPALIN, PSMD14, RSPO4, TAAR9, VILL, VOPP1

Column: mmc2.xlsx-Table_S6-Unnamed_696
Genes (14): CCNL2, COX8C, DEPDC4, DGKG, EXOSC8, GPBP1, LARS2, LRRN4CL, OR1B1, OR5A2, PPP1R27, TIPE3, WNT5A, ZAP70

Column: mmc2.xlsx-Table_S6-Unnamed_697
Genes (15): ATP13A2, CAPN14, CIBAR2, FANCD2, INTS3, NR2C1, NRIP2, OR1A2, PCDHAC2, RBM43, SLC1A2, SULF1, TJP3, TNR, TTC28

Column: mmc2.xlsx-Table_S6-Unnamed_698
Genes (15): C8G, CEP41, DEFB135, ERI1, FCGR1A, H4C9, HRC, NMU, PCYT2, PTEN, RPE65, SDK1, SLC16A6, SYNJ2, ZSCAN5B

Column: mmc2.xlsx-Table_S6-Unnamed_699
Genes (14): CASP3, CCM2L, CFAP52, DLEC1, EFNB2, GALNT14, GLO1, PRR16, R3HDM1, RLN3, RPAP3, SNRPB, SPMIP8, UPK3A

Column: mmc2.xlsx-Table_S6-Unnamed_700
Genes (15): ALG5, CASP10, CHCHD10, CNGA4, CSRP3, DDX19A, F10, GRIK4, HAUS4, LANCL2, NAA40, NRG2, RHOU, SUV39H1, TMEM26

Column: mmc2.xlsx-Table_S6-Unnamed_701
Genes (15): ALKBH6, CGN, DNPH1, ERAP2, FKBP14, GJA4, GOLGA3, GYS1, MLNR, MTNR1A, NKRF, OR5A2, PITPNM1, UBD, ZNF786

Column: mmc2.xlsx-Table_S6-Unnamed_702
Genes (15): AKR1B10, ATP1B1, CCNB3, CNDP1, DMP1, DUSP7, MAZ, RNF220, SIRT4, SLC52A2, STK16, TCAIM, TIMP4, TMEM63A, TNR

Column: mmc2.xlsx-Table_S6-Unnamed_703
Genes (15): CD101, DPYSL5, GNAT2, H4C9, KLHDC7A, PDE3A, PPP2R3A, PPP2R5E, SEMA4F, SSUH2, TEX10, TP53RK, TRUB1, UNC5A, ZMIZ2

Column: mmc2.xlsx-Table_S6-Unnamed_704
Genes (15): ABHD8, CFAP52, KCNC3, METTL5, MFAP4, NAA30, NTHL1, OLA1, OXT, SPRR2F, STON1, TLE6, TM4SF20, TMEM258, TOMM34

Column: mmc2.xlsx-Table_S6-Unnamed_705
Genes (16): ANKRD13A, CHST10, DNAH3, FCHSD2, LAS1L, LY96, MAPK7, MROH9, NRG2, OR8D4, OTOP2, SRGAP1, TMEM235, TTC5, ZNF676, ZUP1

Column: mmc2.xlsx-Table_S6-Unnamed_706
Genes (16): B3GALT1, BCDIN3D, ERAP2, ERLIN1, FOXM1, GALNS, HIGD1C, MORN2, MPC2, NKX2-8, PCDHGB5, PLA2G3, PPM1N, RGSL1, TTC31, VAMP2

Column: mmc2.xlsx-Table_S6-Unnamed_707
Genes (15): CACYBP, DCLRE1C, GLRB, HAVCR2, KRT14, MAP3K6, MAZ, NFYB, NGEF, NLRC5, OSBPL7, RGS21, TEX13B, USP54, YIPF7

Column: mmc2.xlsx-Table_S6-Unnamed_708
Genes (12): ADAMTS4, DENND4B, DHRS1, ESR2, FBXO16, LGALS2, LSM3, PPP2R3A, SHH, TBC1D22A, TBPL2, WDR64

Column: mmc2.xlsx-Table_S6-Unnamed_709
Genes (15): AIFM3, APOH, CRCT1, FN1, MED14, MYADM, OXT, POM121C, PTCD3, RAB6A, TMEM132B, TMUB1, TSKS, VGLL2, WARS2

Column: mmc2.xlsx-Table_S6-Unnamed_710
Genes (15): APOA4, ATP6V1G2, H4C6, HNMT, ITLN2, MAGEA4, MARCO, MROH9, RAD54B, SIGMAR1, SRSF6, TMEM213, USP27X, WDR81, ZNF627

Column: mmc2.xlsx-Table_S6-Unnamed_711
Genes (13): AP3B2, ASB10, BCDIN3D, CD1B, EIF4G2, EPHA7, GGCT, LYZL4, MMP7, RUVBL1, SOWAHD, TMEM254, ZFP57

Column: mmc2.xlsx-Table_S6-Unnamed_712
Genes (14): ACOT13, H2AX, KRT14, KRTAP20-4, LRIG3, LRP4, LUC7L, NDUFB8, NUDT6, PCBP2, SBSPON, ZMYND15, ZNF114, ZNF26

Column: mmc2.xlsx-Table_S6-Unnamed_713
Genes (15): AGAP2, ATOH1, CEACAM1, CPZ, EED, ESRRB, FNIP2, HSD3B2, HTR1E, KIAA1143, MSS51, NHERF1, SHH, TAS2R31, TRAF3

Column: mmc2.xlsx-Table_S6-Unnamed_714
Genes (15): AWAT1, CATSPERB, CELSR3, ING3, LCE4A, OR1M1, PBRM1, RFX2, SCGB1D4, TFAP2B, TSKS, UBE2E1, USP51, VPS33B, XXYLT1

Column: mmc2.xlsx-Table_S6-Unnamed_715
Genes (14): ADGRL2, ALK, BAIAP2L2, CMAS, DGCR2, ESR1, F11, GSX1, GTSF1, H4C6, HPX, MRPL14, SLFNL1, ZNF574

Column: mmc2.xlsx-Table_S6-Unnamed_716
Genes (14): AP3B2, CREBBP, GAP43, GRB7, HEATR4, KCNA6, NUDT14, NWD2, OSGEPL1, REPIN1, THAP2, TIGD6, WNT3A, ZNF227

Column: mmc2.xlsx-Table_S6-Unnamed_717
Genes (15): CLGN, COX19, GNAI1, GOLGA6L7, HSD11B1, JAG1, LRIG3, NRBP2, PNPLA1, RAD54L, S100A5, SHE, ST6GALNAC1, THOC7, XRCC6

Column: mmc2.xlsx-Table_S6-Unnamed_718
Genes (15): COQ4, CPZ, FAM209A, FOXN3, HELT, HYAL2, KCNQ5, KRT26, OR7D4, RAG2, RPS9, SLC28A3, UBE2D2, UBQLN4, ZNF839

Column: mmc2.xlsx-Table_S6-Unnamed_719
Genes (14): ABHD1, AKAP5, ARL14EP, EME1, HTRA4, KCNH3, LCE4A, MTRF1L, OR1E1, PIGO, RBM27, SCOC, ULK3, ZPBP

Column: mmc2.xlsx-Table_S6-Unnamed_720
Genes (15): ADCY10, FHAD1, GSX1, MMP28, NT5DC1, OR2S2, PLP1, SCGB1A1, SRL, SYCE2, TMC2, TOR4A, UAP1, ZNF48, ZNF775

Column: mmc2.xlsx-Table_S6-Unnamed_721
Genes (15): ALDH1L1, DEDD, EIF3H, FANCE, FSD1L, GRB7, IGF2BP1, KCNS2, KRABD4, OGFOD3, PIGH, PKP2, TAF6, TEX12, ZMYND10

Column: mmc2.xlsx-Table_S6-Unnamed_722
Genes (15): DEPTOR, FABP7, GOLGA6L7, GPR55, GRAPL, IER3, IL34, MMP2, NXPH2, OTOP3, SNRPD1, TADA1, TMEM255B, TRIT1, WDR24

Column: mmc2.xlsx-Table_S6-Unnamed_723
Genes (15): CSTL1, ENDOV, FBXO25, GOLIM4, GPR12, HIVEP3, IFITM10, KLHL41, ME1, NSMCE2, NTRK3, OR7D4, ROS1, TSPAN6, ZNF14

Column: mmc2.xlsx-Table_S6-Unnamed_724
Genes (15): ADARB1, AKAP5, C1GALT1, EFCAB5, FHOD3, HLA-A, INTS9, KIF21B, MAN2C1, MTFR1, NOTO, PDE10A, SKP2, SNN, ZNF736

Column: mmc2.xlsx-Table_S6-Unnamed_725
Genes (14): ATG4A, CARD6, CCDC97, ELP3, FAM9C, GXYLT2, HOXD8, OR13C8, OR2S2, PNMA3, RCVRN, TATDN1, URGCP, ZNF491

Column: mmc2.xlsx-Table_S6-Unnamed_726
Genes (14): AOX1, APOBEC3F, ARMC8, CCDC122, GATD1, KCNRG, KRTAP13-3, MTFR1L, OTUD6A, PKP2, SEMA5A, SH2B1, TAF1B, TRMT44

Column: mmc2.xlsx-Table_S6-Unnamed_727
Genes (14): CNGA3, ERAP1, EXOSC1, GLCE, HTR3D, MAGEE2, MED29, PTPN21, SLC35G3, TCP10L, TMEM121B, TMEM255B, TTC9C, VARS1

Column: mmc2.xlsx-Table_S6-Unnamed_728
Genes (14): CRLF1, FAM177A1, GDF7, LACC1, LIN28A, MYO19, NCKAP5, NGRN, OBSCN, ROS1, SYCE3, TAS2R1, TMEM278, TNS3

Column: mmc2.xlsx-Table_S6-Unnamed_729
Genes (13): ATAD3C, ECT2, EFCAB5, MCOLN3, NOXA1, PADI3, RPS27, SDHA, SLC5A9, SPRR2D, TAL2, TMEM169, ZNF620

Column: mmc2.xlsx-Table_S6-Unnamed_730
Genes (14): ABLIM2, CCDC88A, MRTFB, NEUROG3, POMGNT1, PPIL1, PRR11, RCVRN, SF3B4, SLC22A16, SPACA6, SPHK1, TMEM35A, ZNF829

Column: mmc2.xlsx-Table_S6-Unnamed_731
Genes (14): ACTG2, AOX1, CHST9, CHURC1, DTX4, EDF1, GTPBP3, LARP1B, LRRC71, MFSD12, NBEAL1, NPAS4, SUCO, VENTX

Column: mmc2.xlsx-Table_S6-Unnamed_732
Genes (13): ADAMDEC1, ARHGAP28, COX7A2L, DCUN1D5, HAUS8, LBX1, MTG1, PIMREG, PTPN21, RNASE8, SFXN1, STRADA, YAE1

Column: mmc2.xlsx-Table_S6-Unnamed_733
Genes (14): C1QTNF7, CD93, CSMD3, CYB5D1, FIBCD1, GDF7, GRM5, NUP88, PDZRN4, RBBP8, RRAGB, TFAP2C, TRMT2A, WT1

Column: mmc2.xlsx-Table_S6-Unnamed_734
Genes (14): APOL4, COX6B2, CRYGN, FGF1, FOCAD, LIPT1, PCDHGB2, PLAT, PNPLA8, RIN3, SAP18, TAL2, TARBP2, TMEM139

Column: mmc2.xlsx-Table_S6-Unnamed_735
Genes (13): ANKFY1, B3GAT3, B4GALNT2, FCF1, NR6A1, PCDHB3, PLXNA4, PPIL1, PPP1R3E, RAB5C, RTP3, SHROOM2, STX8

Column: mmc2.xlsx-Table_S6-Unnamed_736
Genes (14): ANXA2, APCDD1L, CLDN17, DYNC1I1, FASTK, HCFC2, KCND2, KMT5C, LRRC71, PKD1L2, RNF212, RPS18, SPATS1, SPRED1

Column: mmc2.xlsx-Table_S6-Unnamed_737
Genes (13): APOL2, ATRIP, CKM, FAU, LBX1, MAD2L1BP, OR2T34, PYCR2, SNAP91, SNRPE, STYX, TOX3, TSPAN32

Column: mmc2.xlsx-Table_S6-Unnamed_738
Genes (13): CASP5, FBXO4, GOLPH3L, GRM5, KLHL25, LRRC1, MTNR1B, NEUROD1, OGN, PTGIR, TMEM229B, ZNF696, ZNF704

Column: mmc2.xlsx-Table_S6-Unnamed_739
Genes (13): CRYGN, CUL7, CXCL8, GADD45G, GPR20, HSPA1L, IL33, PGM2L1, PHF8, POLR1A, TCEAL2, ZNF536, ZNF687

Column: mmc2.xlsx-Table_S6-Unnamed_740
Genes (13): ADRA1D, CNTRL, GAS2L3, IGSF22, INKA1, LTA4H, OR2M5, PCDHGA5, PLCXD3, RRP1, RTP3, SENP6, SLC5A1

Column: mmc2.xlsx-Table_S6-Unnamed_741
Genes (14): BDNF, CDON, CDYL2, CHN1, FLVCR2, FUT7, GAD2, IGBP1, KCND2, KLF2, MRPL1, RBM24, SPEF2, TM7SF2

Column: mmc2.xlsx-Table_S6-Unnamed_742
Genes (14): ADSL, ATF4, CCDC142, CCT6B, CKM, NECTIN1, OVCH2, PANK3, PCDHB16, PMS2, RGS17, SNRNP35, TARS1, ZNF155

Column: mmc2.xlsx-Table_S6-Unnamed_743
Genes (13): CNIH4, CYB5R1, ECH1, ENTPD4, ETNK2, GOLPH3L, IVD, NPR3, PLAC8L1, RAB20, ST8SIA5, TAS2R5, TRMU

Column: mmc2.xlsx-Table_S6-Unnamed_744
Genes (12): CHRNA9, CLPSL1, CNPY1, CPED1, CSN1S1, EIF5A2, GPR20, GSTA2, HESX1, OR4D1, SIGLEC10, SLC10A1

Column: mmc2.xlsx-Table_S6-Unnamed_745
Genes (12): ADGRG2, ADRA1D, CEP126, CIAO3, CLEC4D, COQ8A, GIN1, NMRK2, OR51B5, TMED8, TRPC4, ZFYVE26

Column: mmc2.xlsx-Table_S6-Unnamed_746
Genes (13): AP5Z1, CHN1, CLDN14, CYB5A, EPHB6, FKBP4, FXYD3, GIMAP6, GINS4, GPR37L1, HIGD1B, NUP85, SC5D

Column: mmc2.xlsx-Table_S6-Unnamed_747
Genes (13): AGAP3, ALS2, CLN6, DCTPP1, FAM184B, INA, ITCH, MAN2B2, MTA1, RGS17, ROBO2, SEC31B, TH

Column: mmc2.xlsx-Table_S6-Unnamed_748
Genes (12): ALDH3A1, BBS4, CLDN1, DISP1, DRC1, IFNA6, KCTD19, MECR, NEK1, SLC27A3, SRRM3, ST8SIA5

Column: mmc2.xlsx-Table_S6-Unnamed_749
Genes (13): CAMK1G, CD300LB, CHI3L2, DAPL1, DDIT3, FABP1, GCDH, GSTA2, LYRM1, PPIC, RETREG1, SLC36A4, UBE4B

Column: mmc2.xlsx-Table_S6-Unnamed_750
Genes (9): APOE, CDC42, GUCY2D, KANSL1, LONRF2, MYL7, OR2M4, SEMA6C, ZFP36

Column: mmc2.xlsx-Table_S6-Unnamed_751
Genes (12): CALHM5, CLDN14, CNPY2, EI24, LCN15, LEFTY2, NPDC1, SMIM19, SPAG6, THEM6, TNFRSF12A, TRIM69

Column: mmc2.xlsx-Table_S6-Unnamed_752
Genes (12): CAMSAP2, ELOC, GIGYF1, GUCY1A2, JAML, LYSMD1, MAN2B2, MAPK12, PAQR7, RBM19, SULT2B1, TCEAL5

Column: mmc2.xlsx-Table_S6-Unnamed_753
Genes (13): ATP5F1C, DAOA, EXOC6B, FAM76A, HOXC10, IFNA6, MRPL2, NAALAD2, SPDYE6, SYNGR4, TEX26, TMEM178A, ZMYM3

Column: mmc2.xlsx-Table_S6-Unnamed_754
Genes (13): CAMK1G, CHD1, COL18A1, EBNA1BP2, FIBIN, HAMP, HUS1, KLHL5, NELFA, NKX2-6, OR10J1, PLEKHG5, TCF19

Column: mmc2.xlsx-Table_S6-Unnamed_755
Genes (12): ANKHD1, BAIAP2, CCL19, CYP2E1, FAM151B, FKBP3, FUT3, MAPK11, OR2M4, OR51E2, PDE1A, SETDB2
